Gene lists read by software from the paper's tables and supplementary files (Rummagene). Names were converted to human gene symbols, whatever the organism studied; row order is not kept.

Genes (6): DNMBP, NONO, ABCA1, SCARB1, HSP90AB1, ABCG1
Column: mmc1.pdf-5-Unnamed_0

Paper: PMC12703979
